Paper: PMC4634995
Gene lists read by software from the paper's tables and supplementary files (Rummagene). Names were converted to human gene symbols, whatever the organism studied; row order is not kept.

Column: pone.0141437.s004.docx-3-Gene_Name
Caption: Assays-on-Demand (Applied Biosystems) and the primers we used are shown in Table D in **S1 File**  Reagents used in this study. Table A, Primary antibodies used in confocal fluorescent microscopy. Table B, Secondary antibodies used for confocal fluorescent microscopy. Table C, Conjugated antibodies used for flow cytometry and FACS. Table D, Primers used in qPCR analysis.(DOCX)  Click here for additional data file
Genes (8): CD34, GAPDH, SRF, COL3A1, MYH11, COL1A1, ACTA2, FN1
